Paper: PMC5034590
Gene lists read by software from the paper's tables and supplementary files (Rummagene). Names were converted to human gene symbols, whatever the organism studied; row order is not kept.

Column: 13045_2016_310_MOESM16_ESM.docx-0-Gene
Genes (8): RAB13, NFKB1, PECR, ICAM3, ASNS, ITGB2, STAT6, ABCG2
